Paper: PMC7720490
Gene lists read by software from the paper's tables and supplementary files (Rummagene). Names were converted to human gene symbols, whatever the organism studied; row order is not kept.

Column: 40246_2020_Article_295.nxml--Keratin_gene
Caption: KVarPredDB contains missense variant information of ten keratin genes (K**1**)  Overview of data represented in KVarPredDBHGNC:6412HGNC:6413HGNC:6442HGNC:6416HGNC:6439HGNC:6447HGNC:6443HGNC:6444HGNC:6423HGNC:6427
Genes (9): KRT1, KRT10, KRT14, KRT16, KRT17, KRT5, KRT6A, KRT6B, KRT9

Column: 40246_2020_Article_295.nxml--HGNC_ID
Genes (10): KRT1, KRT10, KRT14, KRT16, KRT17, KRT2, KRT5, KRT6A, KRT6B, KRT9
